Paper: PMC8503577
Gene lists read by software from the paper's tables and supplementary files (Rummagene). Names were converted to human gene symbols, whatever the organism studied; row order is not kept.

Column: main.nxml--Nearest_gene
Caption: and inferior colliculus GWAS. Each of these SNPs was mapped to the nearest gene (**Table 3**)  Summary statistics for lead SNPs that reached a suggestive threshold of p-value < 1e-05, ordered by chromosome for bilateral Heschl’s gyrus, inferior colliculus and cochlear nucleus GWAS. Chr, chromosome; bp, base position; SNP, lead SNP; refA, reference allele; altA, alternative allele; beta, effect size; se, standard error of the beta; P, association test p-valueINPP5ADAB2IPSAMD9NTMPCSK5ATP9ARNF165HELTRAMP1DPY19L4FAM181BC3orf52MYO1DTOXINSRTPT1GATD3AMSI2ITGB3BPCCNA1RNF7EPHA7LRIG3SERPINH1AKAIN1CAAP1PHOX2BZNF469SMAD3STIM2ADGRB3NAV3TRIM9PRDM5WWOXTMEM114THSD7A
Genes (37): SERPINH1, DAB2IP, STIM2, INSR, MYO1D, SAMD9, GATD3, NTM, LRIG3, PHOX2B, CCNA1, INPP5A, TOX, SMAD3, ADGRB3, RNF7, NAV3, EPHA7, C3orf52, ATP9A, FAM181B, DPY19L4, THSD7A, CAAP1, ZNF469, MSI2, RAMP1, TPT1, ARK2C, ITGB3BP, AKAIN1, WWOX, TMEM114, PRDM5, HELT, TRIM9, PCSK5
